Source: Rummagene, which extracts columns of genes from supplementary tables. Genes are given as human symbols even where the study used another organism, and not in the table's order.

Genes (878): AAMDC AAR2 ABCC1 ABCD4 ABCF1 ABHD14A-ACY1 ABI1 ABTB1 ACADVL ACBD6 ACOX1 ACSM3 ACTN2 ACY1 ACYP2 ADAM15 ADAM23 ADAM8 ADAMTS9 ADK ADNP ADSL AFDN AFF2 AHI1 AIMP1 AKAP13 AKAP17A AKAP8 AKAP8L AKNA AKTIP ALDH1A2 ALG11 ALKBH2 ALKBH6 AMHR2 ANAPC10 ANAPC15 ANAPC16 ANKRD13B ANKRD13D ANKRD17 ANKRD6 ANKS3 ANXA2 AP1B1 AP1G1 AP1G2 APOBEC3F APOBEC3G ARAP1 ARB2A ARHGAP9 ARHGEF9 ARL6IP4 ARRDC1 ASB3 ASIC3 ASL ASNS ATF3 ATF7IP ATG13 ATG16L1 ATG16L2 ATG4D ATP13A3 ATP2A3 ATRIP ATXN2L ATXN3 AUP1 AXIN1 AXL BACC1 BAG6 BANP BBC3 BBS2 BCAP29 BCL2L12 BCL7C BCL9L BECN1 BEND6 BIN1 BMAL1 BPNT1 BRD2 BRD4 BRF1 BSCL2 BTBD3 BTC BTRC C19orf33 C1orf159 CACFD1 CACNA1C CAMSAP1 CAMTA1 CAPN10 CAPN3 CAPRIN2 CARD8 CARS1 CASP6 CAST CBY1 CCDC183 CCDC24 CCDC43 CCDC77 CCDC82 CCN4 CCNY CD46 CDC123 CDC16 CDC25B CDK10 CDK5RAP2 CDK5RAP3 CDPF1 CENATAC CENPT CENPX CEP164 CEP83 CERS4 CFAP20DC CHD3 CHKB CHL1 CHLSN CHPF CHRM3 CHSY1 CHTOP CIAO2A CKAP2 CLASRP CLCNKB CLDN12 CLEC4M CLK4 CMTM7 CNDP2 CNOT1 CNTROB COL9A2 COLQ COP1 COQ8A COQ8B CPNE1 CPT1C CREBZF CSF1 CSNK1G3 CSTPP1 CTC1 CTDSP2 CTNNB1 CTNS CTSA CTSB CUX1 CWC25 CWF19L1 CYBC1 CYP11A1 D2HGDH DAB2IP DALRD3 DAP3 DCAF8L2 DCN DCTN2 DCXR DDHD1 DDX17 DDX31 DDX39A DDX3X DDX41 DDX60 DECR2 DENND5A DGKA DHODH DHPS DHRS4 DIP2A DIS3L2 DMAC2 DNAAF5 DNAJC19 DNAJC27 DOK4 DPF2 DPH1 DPH2 DPYSL3 DRC4 DTNBP1 DUS1L DVL2 DYNC1I2 DYNC2I1 ECM2 EDEM3 EEF1D EEF2KMT EEFSEC EFEMP2 EGLN1 EHBP1 EIF3J EIF4G3 ELMO2 ELMOD3 ELOA ELP2 ELP5 EMID1 EML3 EMP3 ENOSF1 ENOX2 ENSA ENTPD6 EPB41L1 EPM2A EPN3 EPS15L1 ERICH1 ETHE1 EVI5 EWSR1 F3 FADS3 FAM171A1 FAM193B FAM222B FAM237B FAM3A FAM53B FAM76A FAN1 FANCL FASTK FBLIM1 FBXO11 FBXO44 FBXO7 FBXW11 FCHSD1 FCSK FDPS FDXACB1 FDXR FES FHIP1B FHOD1 FIP1L1 FKRP FLRT2 FLT3LG FLVCR2 FMR1 FOSB FOXRED2 FSCN2 FUOM FUZ FYRD1 GADD45B GALT GARNL3 GATA6 GATD3 GBA2 GFM1 GLA GLYR1 GOLGA8A GOLGB1 GOPC GORASP1 GOSR2 GPM6B GPS1 GRAMD1B GRHPR GRK4 GSK3B GTF3C2 GTPBP1 GTPBP2 HACL1 HARS2 HDAC10 HDAC6 HDAC8 HEG1 HEXD HIRIP3 HLA-B HLA-C HMGN1 HMGXB4 HOOK3 HPS1 HSCB HSD11B1L HSF1 HSF4 HSP90B1 HSPA12A HYAL3 IDS IFI16 IFI27 IFT46 IFT52 IGFLR1 IGSF11 IKBKB IL17RA IL17RC IL33 IL4R ILF2 IMMP2L IMP4 IMPDH1 IMPDH2 INPP4A INPPL1 INTS11 INTS3 IP6K2 IQCB1 IRF7 ITGAV ITGB1BP1 ITPR1 IZUMO4 JARID2 JOSD2 KAT6B KBTBD2 KCTD17 KCTD20 KDM6A KIAA1191 KIFC2 KLC1 KLF6 KLHL12 KLHL24 KMT5C L2HGDH LARP4 LATS2 LCAT LCT LDAH LETMD1 LGMN LIN7B LLGL2 LRCH4 LRPPRC LRRC45 LRRC51 LRRC73 LSM14B LTBP1 LTBP4 LTBR LTO1 LYSMD4 LZIC MAGED2 MAN2C1 MANBA MAOB MAP3K13 MAP3K3 MAP3K6 MAPDA MARK3 MAVS MCM3AP MCOLN1 MCRIP2 MCUR1 MDC1 ME3 MEAK7 METAP2 METTL1 METTL22 MEX3D MICAL1 MIF4GD MIMS1 MLF1 MLST8 MOCS2 MORF4L2 MPPE1 MRE11 MROH8 MRPL18 MRPL52 MRPL55 MRPS10 MRPS22 MSTO1 MT1G MT1X MTCH2 MTCP1 MTDH MTERF4 MTFP1 MTHFR MTIF3 MTO1 MTOR MUC1 MXRA7 MYL6 MYO5A MYO6 NAA15 NAAA NAB1 NAGLU NAP1L1 NAPRT NCAPH2 NCOA6 NCOR2 NCSTN NDE1 NDFIP1 NDRG2 NDUFAF1 NDUFAF6 NDUFAF7 NDUFB2 NDUFS2 NEBL NELFCD NEO1 NF1 NF2 NFIC NFKBIA NHERF1 NIPBL NIT2 NLE1 NME3 NME4 NOC4L NOP2 NOVA1 NPEPPS NPHP4 NPIPA1 NPRL2 NPRL3 NQO2 NR1D2 NR2C2AP NT5C NTPCR NUBP2 NUDT16L1 NUDT8 NUMA1 NUP133 NUP62 NUP85 OARD1 OCIAD1 ODF2 ODF2L OGFOD2 ORC3 OS9 OSBPL8 OSBPL9 OSGEPL1 OTULIN OXNAD1 OXSM P3H1 P4HTM PABPC1L PABPC4 PACRGL PACSIN2 PALLD PAM16 PAN2 PARD3 PATZ1 PAXX PBRM1 PBX3 PCBP4 PCM1 PCNT PCNX1 PDCD10 PDCD2L PDE6D PDE8A PEG3 PEMT PEX1 PEX2 PFDN5 PFKP PGAP2 PGAP3 PHF19 PHKA1 PHKA2 PHKG2 PICK1 PIGP PIGQ PIGT PIH1D1 PILRB PITPNM1 PKD1 PLA2G5 PLAGL1 PLB1 PLCD1 PLEKHA4 PLEKHG4 PLSCR3 PLSCR4 PLXNB2 PLXNB3 PNCK PNISR PNPLA2 POLD2 POLR2G POLR2J3 POLR3C POLR3H POMT2 POT1 PPFIBP1 PPIL2 PPOX PPP1R16A PPP1R9B PPP4R2 PQBP1 PRAME PRB4 PRDM2 PREB PRELID3B PRKAG1 PRKCD PRKCI PRKRIP1 PRMT7 PRUNE1 PSIP1 PSMB3 PSME2 PSME4 PSPH PTDSS2 PTK2 PTPN11 PTPN12 PTPRE PUM1 PWWP2A PYROXD2 QTRT1 R3HDM1 R3HDM2 RAB11FIP3 RAB23 RAD51C RAI2 RALY RARA RASSF7 RBBP7 RBBP8 RBFOX1 RBFOX2 RBIS RBP1 RBX1 RCC1 RCE1 RDH13 RDX REX1BD REXO1 RFXANK RGP1 RHOT1 RHOT2 RILPL2 RIMKLB RIT1 RMDN1 RNF10 RNF123 RNF135 RNF167 RNF170 RNF7 RNF8 RPL3 RPLP2 RPN1 RPS6KB2 RPUSD1 RSRC1 RUFY3 RWDD4 SAC3D1 SAP30BP SART3 SAT2 SBF1 SCAPER SCARB2 SCLT1 SCMH1 SCOC SCRN2 SDCCAG8 SDSL SEC11C SECISBP2 SEPTIN6 SERF2 SERPINA1 SETD2 SETD5 SETD6 SEZ6L2 SFSWAP SFXN5 SGSM2 SGSM3 SH3D19 SH3GLB2 SH3YL1 SHLD1 SIKE1 SIMC1 SIPA1L3 SIRT2 SIRT6 SKA2 SLC25A23 SLC25A37 SLC25A43 SLC2A8 SLC35A1 SLC35H1 SLC38A7 SLC41A3 SLC43A3 SLMAP SLX9 SMG5 SMG7 SMPD4 SND1 SNRNP70 SNRPA1 SNRPC SNRPD3 SNRPN SNX19 SNX22 SOBP SP100 SP2 SPAG4 SPART SPG11 SPOCD1 SRA1 SRP72 SRPX2 SRRM1 SRSF7 ST3GAL3 ST3GAL4 ST3GAL5 ST6GALNAC4 ST6GALNAC6 STAMBP STARD3NL STARD4 STAT6 STAU1 STK35 STOML1 STRN3 STUB1 STX3 STXBP1 STYXL1 SULF2 SUMF2 SUSD1 SUZ12 SYAP1 SYNE1 SYNJ2 SYNM SYTL4 SZT2 TAF1 TAF1C TAF6 TAF8 TANC1 TANGO2 TARS2 TATDN3 TBCE TCEAL4 TCF7L2 TCTN1 TCTN2 TEAD2 TFR2 TGFB1I1 THAP5 THEMIS2 THUMPD1 TIMM44 TIMMDC1 TJP2 TMBIM6 TMEM11 TMEM141 TMEM14B TMEM161A TMEM175 TMEM230 TMEM234 TMEM259 TMEM39A TMEM41B TMEM53 TMEM91 TMX3 TNC TNKS TNNT1 TNPO2 TOP3B TPM2 TPM3 TRA2A TRA2B TRIM16 TRIM33 TRIOBP TRMT1 TRNAU1AP TRPM2 TSC2 TSEN54 TSLIG1 TSNARE1 TSR1 TTC23 TTC7A TTLL11 TTLL3 TUBGCP6 TUT4 TXNRD1 U2AF1L4 U2SURP UBAP2 UBAP2L UBE2J2 UBN1 UBOX5 UBXN1 UBXN4 UBXN8 UFC1 UGP2 ULK3 UPF3A URB1 UROS USP15 USP25 USP36 UTP4 VAPB VEGFA VEGFB VILL VLDLR VPS26C WARS1 WARS2 WASF1 WASHC2C WASHC3 WDR54 WDR73 WDR83 WDR90 WDR91 WHR1 WHRN XRCC1 XRRA1 YAP1 YBEY YDJC YEATS2 YTHDC2 YY1AP1 ZBED11 ZBTB35 ZC3H14 ZC3H3 ZCWPW1 ZDHHC20 ZDHHC4 ZER1 ZFAND2A ZFAND2B ZFAND5 ZMYM5 ZMYND8 ZNF140 ZNF24 ZNF410 ZNF451 ZNF462 ZNF468 ZNF559-ZNF177 ZNF608 ZNF692 ZNF74 ZNF814 ZNF839 ZNF880 ZNG1B ZRSR2 ZSWIM7 ZXDC
Column: pone.0315750.s003.xlsx-Sheet1-geneSymbol

Genes (248): ABCC1 ACADVL ADAM15 ADAM23 ADAMTS9 ADK ADNP ADSL AFDN AKAP8 AKAP8L ALG11 ALKBH2 ANKRD13D AP1G1 APOBEC3F ASL ASNS ATG13 ATG16L2 ATG4D ATRIP BAG6 BANP BBS2 BCAP29 BIN1 BRD2 BRD4 BSCL2 BTBD3 CACFD1 CAPN10 CAPN3 CDC25B CDK5RAP3 CENPT CERS4 CHKB CIAO2A CLASRP CNDP2 CNTROB COL9A2 COQ8A CPNE1 CTC1 CWC25 D2HGDH DAB2IP DALRD3 DDX17 DDX31 DDX41 DMAC2 DPF2 DYNC1I2 DYNC2I1 EEF2KMT EFEMP2 ELP2 ELP5 EML3 ENTPD6 FAM193B FAM222B FDPS FHIP1B FHOD1 FOSB FOXRED2 FUZ GOLGA8A GOLGB1 GORASP1 GTPBP1 HIRIP3 HLA-C HOOK3 HSD11B1L HSF4 IFI27 IFT46 IGFLR1 IL17RA ILF2 IMMP2L IMPDH1 INPPL1 IZUMO4 KCTD17 KIFC2 KLC1 KLF6 KLHL12 KLHL24 L2HGDH LCAT LRRC51 LYSMD4 MAP3K6 MAVS MCOLN1 MCRIP2 MCUR1 MDC1 MIMS1 MPPE1 MTCH2 MTCP1 MTDH MTFP1 MTIF3 MYO5A MYO6 NAPRT NCOA6 NDE1 NDUFAF6 NELFCD NEO1 NFIC NFKBIA NIT2 NOVA1 NPEPPS NPRL2 NUMA1 OCIAD1 OSBPL9 P3H1 P4HTM PABPC1L PAN2 PAXX PDCD10 PEMT PGAP3 PHKA2 PHKG2 PIGQ PLB1 PLCD1 PLXNB2 PLXNB3 PNPLA2 POLR2J3 POLR3C POMT2 PPIL2 PPOX PRDM2 PRELID3B PRKCD PRUNE1 PSMB3 PSME4 PTDSS2 PUM1 PYROXD2 R3HDM1 RALY RBIS RCC1 RDX RFXANK RIMKLB RMDN1 RNF123 RNF135 RSRC1 RUFY3 SAT2 SBF1 SCARB2 SCMH1 SDCCAG8 SEC11C SETD2 SETD6 SGSM2 SGSM3 SH3D19 SH3GLB2 SHLD1 SIMC1 SLC25A37 SLC35H1 SLX9 SMPD4 SND1 SNRPA1 SNX19 SRA1 SRPX2 SRRM1 ST6GALNAC4 STARD3NL STOML1 STRN3 SYAP1 SYNE1 SZT2 TARS2 THAP5 THEMIS2 THUMPD1 TIMM44 TIMMDC1 TMBIM6 TMEM175 TMEM259 TMEM41B TMEM53 TMX3 TNC TOP3B TRA2B TRIM16 TRMT1 TRNAU1AP TSC2 TTC7A TTLL3 TUBGCP6 U2AF1L4 UBN1 UBOX5 UBXN4 ULK3 UPF3A USP36 UTP4 VEGFB WARS1 WDR54 WDR73 WHRN YAP1 YBEY YDJC ZDHHC4 ZFAND2B ZMYND8 ZNF140 ZNF24 ZNF608 ZNF74
Column: pone.0315750.s004.xlsx-Sheet1-Geneid

Genes (249): ABCC1 ACADVL ADAM15 ADAM23 ADAMTS9 ADK ADNP ADSL AFDN AKAP8 AKAP8L ALG11 ALKBH2 ANKRD13D AP1G1 APOBEC3F ASB3 ASL ASNS ATG13 ATG16L2 ATG4D ATRIP BAG6 BANP BBS2 BCAP29 BIN1 BRD2 BRD4 BSCL2 BTBD3 CACFD1 CAPN10 CAPN3 CDC25B CDK5RAP3 CENPT CERS4 CHKB CIAO2A CLASRP CNDP2 CNTROB COL9A2 COQ8A CPNE1 CTC1 CWC25 D2HGDH DAB2IP DALRD3 DDX17 DDX31 DDX41 DMAC2 DPF2 DYNC1I2 DYNC2I1 EEF2KMT EFEMP2 ELP2 ELP5 EML3 ENTPD6 FAM193B FAM222B FDPS FHIP1B FHOD1 FOSB FOXRED2 FUZ GOLGA8A GOLGB1 GORASP1 GTPBP1 HIRIP3 HLA-C HOOK3 HSD11B1L HSF4 IFI27 IFT46 IGFLR1 IL17RA ILF2 IMMP2L IMPDH1 INPPL1 IZUMO4 KCTD17 KIFC2 KLC1 KLF6 KLHL12 KLHL24 L2HGDH LCAT LRRC51 LYSMD4 MAP3K6 MAVS MCOLN1 MCRIP2 MCUR1 MDC1 MIMS1 MPPE1 MTCH2 MTCP1 MTDH MTFP1 MTIF3 MYO5A MYO6 NAPRT NCOA6 NDE1 NDUFAF6 NELFCD NEO1 NFIC NFKBIA NIT2 NOVA1 NPEPPS NPRL2 NUMA1 OCIAD1 OSBPL9 P3H1 P4HTM PABPC1L PAN2 PAXX PDCD10 PEMT PGAP3 PHKA2 PHKG2 PIGQ PLB1 PLCD1 PLXNB2 PLXNB3 PNPLA2 POLR2J3 POLR3C POMT2 PPIL2 PPOX PRDM2 PRELID3B PRKCD PRUNE1 PSMB3 PSME4 PTDSS2 PUM1 PYROXD2 R3HDM1 RALY RBIS RCC1 RDX RFXANK RIMKLB RMDN1 RNF123 RNF135 RSRC1 RUFY3 SAT2 SBF1 SCARB2 SCMH1 SDCCAG8 SEC11C SETD2 SETD6 SGSM2 SGSM3 SH3D19 SH3GLB2 SHLD1 SIMC1 SLC25A37 SLC35H1 SLX9 SMPD4 SND1 SNRPA1 SNX19 SRA1 SRPX2 SRRM1 ST6GALNAC4 STARD3NL STOML1 STRN3 SYAP1 SYNE1 SZT2 TARS2 THAP5 THEMIS2 THUMPD1 TIMM44 TIMMDC1 TMBIM6 TMEM175 TMEM259 TMEM41B TMEM53 TMX3 TNC TOP3B TRA2B TRIM16 TRMT1 TRNAU1AP TSC2 TTC7A TTLL3 TUBGCP6 U2AF1L4 UBN1 UBOX5 UBXN4 ULK3 UPF3A USP36 UTP4 VEGFB WARS1 WDR54 WDR73 WHRN YAP1 YBEY YDJC ZDHHC4 ZFAND2B ZMYND8 ZNF140 ZNF24 ZNF608 ZNF74
Column: pone.0315750.s004.xlsx-Sheet1-Gene_Name

Paper: PMC11642958
